Paper: PMC8643193
Source: Rummagene, which extracts columns of genes from supplementary tables. Genes are given as human symbols even where the study used another organism, and not in the table's order.

Column: 12987_2021_Article_288.nxml--Genesymbol
Caption: The DEG summarized in Table **4**  Summary of the DEG regulated by the NmB capsule-deficient mutant in presence and absence of the inhibitor U0126IL1BCCL20IL17CCXCL2TNFIL6CXCL1CSF2CXCL8CXCL3CCL2ANKRD37IL1ANFKBIZTCIMZC3H12ACXCL6IL4I1ICAM1RND1CXCL10CYP24A1NOS2IL23ATNFAIP2SAA2C6orf222GFPT2PFKFB4NFKBIAADMMIR210HGSPIBCHAC1RASD1IGFBP1ANKK1LTBPTGS2G0S2ADORA2AZC3H12CANGPTL4LOC101929444SOD2LIFSLC6A14TNFRSF11BCSF1PI3SERPINA3EGLN3IER3CX3CL1PFKFB3RCAN1ZFP36CEBPDTNFAIP3TNFRSF6BBHLHE40HILPDAPLAUMAFF
Genes (62): IL17C, PFKFB3, TNFAIP3, CHAC1, LTB, CXCL10, CYP24A1, ANKRD37, ZC3H12C, IER3, CXCL2, IGFBP1, EGLN3, GFPT2, HILPDA, NOS2, CEBPD, CXCL3, IL1B, CXCL6, TNFAIP2, IL1A, ANKK1, SOD2, CSF2, TCIM, PLAU, SAA2, ANGPTL4, IL4I1, BNIP5, CCL20, ZFP36, ICAM1, G0S2, SLC6A14, MAFF, PFKFB4, BHLHE40, RND1, IL23A, LIF, NFKBIA, PI3, CX3CL1, TNFRSF6B, ADM, TNFRSF11B, SPIB, CSF1, RCAN1, ADORA2A, NFKBIZ, CCL2, TNF, IL6, SERPINA3, RASD1, PTGS2, CXCL1, ZC3H12A, CXCL8
